Gene lists read by software from the paper's tables and supplementary files (Rummagene). Names were converted to human gene symbols, whatever the organism studied; row order is not kept.

Genes (1720): GPC1, OR6B1, HHIPL2, LGR5, SLC6A7, SH3RF3, RAMP3, SLCO2A1, ASTN2, FSTL1, TANK, MED13, KLHL8, ADGRB1, FAF1, LRRC7, ST8SIA4, LEKR1, CDHR3, OMA1, LYRM1, CCDC3, MTARC2, FBXW2, SNTG2, CUL5, BAX, TBC1D8B, DIAPH3, MMAB, SPOPL, RTF1, NPIPA8, RAI14, C11orf87, HSBP1, RASAL2, C9orf72, ZBTB8A, PIK3CB, DLC1, VASH1, CNNM2, IGFBP3, CLIC5, PRDM6, GYS1, ARHGAP6, KCNS2, FRMD3, CNTLN, FOXP1, TMCO5A, ZC4H2, SLC28A3, C1orf116, NETO1, TTC33, RP1, ABTB1, TRAPPC9, HCN1, ETV5, ST6GAL2, PDGFC, FAM135B, MMP16, SLC26A8, RGMB, FAT1, CLVS1, NLGN4X, USP25, SNX10, INSL5, CPSF4L, TSSK1B, DPP6, FAM124B, TERF1, CISD2, HECTD1, VPS13C, YTHDC2, CAAP1, TIPE3, DNAH14, TFAP2D, RALYL, EEF1A1, MEI4, DNAJA2, SKA1, TCF20, USP9X, ARSJ, RAD23B, RAB18, TMEM161B, CGGBP1, HIVEP3, ZBED8, SOX5, LEFTY2, ANAPC5, FAM47A, DYRK4, KCNH1, ADAM12, TIMP3, SUDS3, RAD51B, MYF6, SMIM23, PPP1R3A, GPD2, MTHFD1, MTRR, SGPL1, HECA, LIPT2, DCC, MYO1A, C11orf58, CNTNAP4, ASGR1, SRRM3, CRACR2A, CUTA, TRIM49B, RIPOR2, ZBTB40, UBE2E2, KMT5B, ATAD2B, DOCK10, AOAH, HLCS, ADK, SP7, JCAD, ADM5, ZNF518B, CNKSR3, HNRNPD, TRIM45, ST8SIA3, ENPP7, SLC35F1, C8orf34, HTR3D, DEFB128, CDC50B, NRK, PCP4, CA8, IKZF1, PNPLA4, TMEM114, VAV3, ARHGEF17, FLT1, EDA2R, NID1, IL18, MRPL15, OSBPL7, COL22A1, DDX56, CRADD, MRPL32, CSRNP2, DNAH9, AGK, RBMXL3, GAD2, ABRACL, HSDL2, DDX3X, BEX3, SLC35B2, GKAP1, LCE3A, NTS, GPR156, EPHA4, QDPR, CDIN1, MBNL3, PANX1, IRAK1BP1, TXNDC2, SERPINB1, QRFPR, SNRK, RNF150, USF3, MSR1, FLRT1, LINGO2, PIP4K2A, KCNK9, GMEB1, PEX5L, TSFM, CMC1, RPS6KA6, ZKSCAN2, SERPINE2, CACNA1A, CATSPER4, TMBIM4, HDAC4, ERCC4, OTC, CCDC191, FAM170A, PRELID2, OXNAD1, LUC7L3, FAM47C, SERBP1, DISC1, EXOC3L2, MGARP, AVPR1A, ETV1, ASAP1, TSPAN11, SOX6, RGS3, BAZ2B, ATP2B2, HSPB3, VWC2, ADAMTS2, DMD, RORA, SORBS1, CENPF, CNTNAP5, OSMR, TRABD2A, GPRC6A, FAM241A, COL24A1, SEMA4F, SPATA7, CDCA2, SLC36A4, ACTRT1, CDH15, NRXN3, GNA14, SLC24A2, CASP12, RPS13, KRAS, PLOD2, NUP35, DNAJC18, NAALADL2, INTS8, GHR, ATP11C, EGFL7, CLIP2, DYNC1I1, FAM13A, ADGRE2, PTN, ST14, B3GAT2, ELAC1, OPRK1, CRP, ABCA4, CEP192, POM121L12, TRIM59, UST, TNS3, METTL15, MFSD11, LSM6, MC4R, POLR3C, TACR3, CNOT6L, PLCB4, CPS1, BMP3, CFTR, FOXK1, LRRC69, TRAM2, CDH9, CPLANE1, PALM2AKAP2, ZNF287, IQSEC2, ZNHIT6, C12orf76, NUAK1, NMUR1, SMAD9, KCNH5, SERPINA1, KCNQ5, TRPS1, FGD1, NWD1, ADAMTS12, PAPPA, OPCML, TLDC2, ADAR, RXRA, DNTTIP2, SPCS3, RUNX1, PSD3, RHCG, SP100, ALG10, CHIA, VCX3A, GNL3L, DCP2, CD47, LACC1, NR5A1, ADO, NAALAD2, PAPOLG, NBEA, KCNJ2, SERINC5, EYS, MYH10, CRYZ, ANO3, CDS1, KATNB1, DRG1, TRPC7, KBTBD12, CBX1, RBM24, EPHA3, STK17A, TMEM47, SCARB1, SIX4, TP53BP2, HECTD2, FBXW12, KHDRBS2, ICOS, HNF4G, WWOX, PDLIM5, SHROOM4, CSE1L, VAV2, ZBTB16, PIK3C2G, FBXO33, CCSER1, HEMK2, XCL1, RIMS2, ARHGAP25, ANKRA2, TP53INP2, CEACAM5, WDR1, EDN3, PPFIA2, TESPA1, GPR26, PPP1R3E, MSRB2, PLXNA2, RTKN, LTBP1, BRINP1, RAMP1, TEC, SHLD1, DYSF, OR4Q3, GREM2, THNSL2, TMEM87B, ANKRD63, MTBP, ANK1, MRPS27, BCR, DLGAP2, ATL2, CSMD3, CDH18, NXPH1, NT5C1B-RDH14, RAB3IP, PSMG4, DACH2, ANO6, MAST4, JDP2, UNC5D, RPIA, RBMS3, TCF12, TINAG, GASK1B, PFKFB1, FUT9, SUFU, DTNBP1, TSLP, ANKRD26, EDNRA, LRRC49, COL5A2, CYB5R2, B3GALT1, LANCL1, RSPO1, F5, LRRC17, TSN, EGFL6, BDH1, DCAF4L2, FAM47B, CCNB2, GBA3, LOXL2, FERMT1, DLG2, CCDC17, OR51I2, ZDHHC3, TRIM68, GOLPH3, CRIPTO3, UGT2B17, NPFFR2, SUSD6, STAT1, CNPY1, SMG6, SDK2, PRDX4, RPS6KA3, TRABD2B, ERG, PRICKLE2, E2F8, TNFRSF11B, CSN2, OSBPL10, HOMER3, SCG2, ELK3, ARRDC3, ASIC2, MTHFD2, PAPSS2, CEP128, RWDD3, DACT1, SYNE1, LCORL, THSD7A, SAXO1, SYNDIG1, BARHL2, ID4, SLF2, RAB12, SIX2, CTNND2, LRRC32, CADPS, PBX1, TBC1D7, DAPK1, HIF1A, GYPC, GRIA4, CFAP61, EDN2, BCL2A1, DCUN1D4, CDCA7L, PEBP1, AP3B1, VPS39, ESRRG, PLAC1, LDHAL6B, TCERG1L, HDDC2, OLFM3, TINCR, ACADL, GPATCH2, SOBP, SIPA1L3, CWF19L2, SERPINA4, FZD6, BDNF, STXBP6, HSP90AA1, CEP83, PRKX, ATG4A, PGS1, TMPRSS13, KLHL22, DYNC2I1, FRMD4B, ZNF57, HTR1E, SLC22A14, PTGIS, OR4A15, UBN2, EDIL3, MIIP, OAS1, AGTR1, DIRAS2, WDR72, TRMT11, LRGUK, NHLRC3, ZNF217, EML4, ANXA1, DORIP1, PLK1, ERGIC1, C7orf33, ADHFE1, NRXN1, DNAH7, BORCS5, PTPN3, ERCC6L2, PUM2, GTF2A1, HACE1, NRG1, TJP2, LRRC3B, DUSP16, RCAN2, MAPK13, UBE3A, CAPZA3, MICAL2, C14orf180, ANO5, SLC12A8, LRRC4C, NANOS1, KY, AGO2, PRKAR1A, KLHL20, PLD5, MALL, XYLT1, RBM44, SLC25A24, KIAA0040, SMIM21, RNF217, APOA1, LRRIQ3, OR1J1, ATP5PO, TGFB3, KCNV2, EXOC3L4, GPR82, TAF1B, MYOM2, NHSL2, NPAS3, TSHZ2, SMG1, RCN1, TEAD1, DCDC1, SMCO1, CYP4A22, PRRX1, S1PR3, GRAMD1B, PHF24, CLUH, RFK, CACNA2D3, NCOA6, PNKP, ICA1L, OR13H1, VPS37A, AJAP1, C10orf90, BCL10, ZNF329, CDH8, CCT6B, TENM2, SDS, LPAR6, SCYL2, NCAN, ROPN1, CPNE4, ANKRD9, SLC39A10, ANO1, CAPN13, NIPSNAP3B, ASS1, CDH1, PARP12, TAS2R42, ALKBH8, CD1C, ACVR1C, C8B, SMCHD1, RPS6KA1, FAM114A2, TMC1, PRKACA, SERPINA7, GRIA2, CXADR, SLC24A5, MINAR1, ARL4C, BTBD1, WNK3, GNA13, CST7, LMBRD1, UGT2B7, DDX1, TMEM131L, HTR7, ARL6, FZD8, KCNJ3, SLC9A9, SKP2, GOT2, TMEM132B, SLC15A5, ARFGEF1, SLC17A6, SPATA18, UBE3D, SNAP25, CFAP418, CADM2, TMEM17, TRAP1, ARX, TNNT2, TJP1, CALN1, RBM26, PARPBP, KDM4C, DAD1, BMPR1B, FLRT3, TRIO, SLAMF8, SEPTIN9, POLD3, CNGA3, CD302, PHLDA1, PABPC5, IGF2R, PSPC1, ABCA12, CDH10, TMEM100, PYGB, HGFAC, SPPL3, CREBBP, TET2, PSAP, MOCS1, PPID, CASK, KCNC2, NAT10, MIS18BP1, ANXA3, DDR2, SHOX2, PVALB, ALG13, THEMIS, PTPRM, DRICH1, RBFOX3, MYL1, KCTD21, PREP, HTR1A, SYNDIG1L, NOS2, OR51F1, PTPN21, PRMT6, PCBP1, GPRIN3, RUNX1T1, PLXNA1, C2CD3, PGAM4, BCHE, SPOCK3, AKT3, GADD45G, EZHIP, TYROBP, ZFP64, WDR75, SRD5A2, GDAP2, MGLL, MMP21, KHDRBS3, SLC35A2, GXYLT1, DGKB, P2RY1, RNF146, MEIKIN, SFMBT2, TSGA10, ADGRF1, FCGR1A, CRISP2, MOAP1, EXT1, MFNG, CHRM3, SNX4, IGF1, SLC16A7, RAD51, GRIK1, QRSL1, S100A11, GLI3, RNF212, FEV, MAP4K3, LHFPL5, PXDNL, STAU2, TRMT9B, DNMT3A, TMEM74, SLC16A10, POU3F2, ADRA2C, TMEM182, HMGN4, DNAJB13, PTGS1, PLAAT5, DPP10, CTNNA3, PPP1R3G, MEIS2, PCDH1, GALNT2, PDGFB, TECRL, WDR37, SERPINA5, ZNF37A, TMEM131, OR4D1, NKAIN3, ATRAID, NXPE2, ATOH1, RCC2, CCDC182, PPP1R21, FCRL4, LHFPL3, SULF1, TRPC5OS, CCNB1, RND3, ARHGAP21, HSPH1, PLPP3, TTC39B, WIPF1, KIF4B, POFUT3, FAM90A1, ELL2, MT1HL1, GNG10, CARNS1, TBL1Y, LAMA2, THBS1, ACKR1, NKX2-5, FER1L5, ALKAL2, IKZF2, GPBP1, VSIG1, TRPM3, HMGB4, TSHZ3, LRRC37B, RASGEF1B, RHBDD2, EPHA10, POU3F4, NFATC2, MAGEB18, EIF3E, SPAG17, GEMIN6, TBC1D5, GPR52, RTL4, PPP4R3B, MFSD12, TAS2R40, SLC26A5, LPAR4, AKR7A2, HCCS, TMX3, PHF11, PRDM1, PPP3R1, ELP3, OPRM1, NDST3, KCNQ3, CNTN6, PGM3, TGIF2LX, TMEM221, BANK1, PTRH2, NDUFC1, ATP6V1E1, TOP6BL, RRP12, AHR, KLRG2, ADGRF5, EIF1AY, CLCN5, PPP2R3A, MTCL3, MDGA2, ZFHX3, C11orf65, ST6GALNAC5, GPX8, COXFA4, RAB38, TDRP, UNC93A, LRRC40, CD300LG, SPRY2, OR2M3, HINT1, SAFB2, ALG12, COX5A, NR3C1, ZPLD1, MAP3K7, TASP1, TRPC4, LYRM2, SAMD5, ZFAND5, MRO, F13B, ZFAT, UGT2B28, SPPL2A, ADAMTS13, SYT1, UBXN2B, ATP1A1, SLITRK6, PACRG, CTU1, MACO1, ATP2A2, CPXCR1, STK4, PCLO, ZC3H6, RHOH, DYNC2I2, PELI1, ZXDB, MANEA, MME, UBP1, SLC30A10, ARMCX1, SLC5A8, GALNTL5, TRIM62, GJD4, ERO1A, MUC15, FAM227A, ZBTB18, KCNU1, MID1, CD82, IL7, RPF2, TAF11, LEO1, USP28, SRRM4, ENPP5, CTAGE1, PRG4, DEFB112, ZUP1, C10orf53, TOX2, AMD1, PKP4, RASEF, XBP1, B3GNT6, TDRD15, RANGAP1, IFNB1, KLF9, MYOD1, RAB14, ZRANB3, MMRN2, TMEM178B, ZBTB10, GATA6, IL13RA2, GFRAL, FAM47E, ACOT7, GCNT4, CACNB2, SMYD3, AGMO, GARIN6, ENHO, PPP2R2C, CEP126, RIT2, DIRAS3, RTKN2, TTC17, SLC17A4, ITGBL1, PCDH15, PCYT1B, PLEKHG7, NDUFS7, CCNA2, ABTB3, GTF2A2, MTHFD2L, C18orf63, CTNNA2, FSTL4, DNAJC3, TFAM, RARB, STRBP, PABPC4L, SLC1A3, HARS2, CD24, TSNARE1, PTPRD, NRSN1, ADNP2, TMEM204, PAG1, AFF1, RPS4Y1, SCML4, XPR1, MBP, TREML1, CD59, VPS13A, OR13G1, CALCOCO2, CIP2A, EXOC6B, DENND1A, FOXS1, CPED1, BCL11A, OTOF, CDYL, DHRS9, HDX, BNC2, HAS2, FSHR, SLIT3, ROBO1, ZNF462, MID1IP1, NCALD, GMFB, PALS1, KLHL26, SH2B3, NCF2, AK2, EFNA5, GNB1L, FOXL2NB, GRP, EMILIN3, EXTL2, SSBP3, BMPR1A, CEP162, PLXNA4, PTPRE, TTK, PLCZ1, OR4C6, FAM135A, LYPD6B, USH2A, KSR2, TNFAIP8, SRGAP1, PARP11, CRYAA, SLITRK3, IMMP1L, ZNF331, GLIS1, TIMM10, PRR20C, ARG1, SLC22A24, ZNF609, INO80D, ALK, ADAMTSL3, RAB3GAP1, KICS2, DAG1, PCSK6, LPL, TBC1D23, ATP8A1, ABTB2, CPNE7, SERPINH1, PRR32, TMEM41B, SLC6A2, PTPRO, ATP7B, SATB2, SMAD7, ZNF697, PLCB1, PTPRCAP, FOXN4, HEATR1, SMURF2, S100A2, MC2R, TBX15, CABS1, KCNH8, SLC6A15, PPP1R9A, MSX2, TLR6, VCX, GRHL3, NALF2, GJB6, PTHLH, LANCL2, EBF1, COL11A1, BCAR3, ESR1, ABCD2, LPGAT1, RAPGEF2, BNIP3, TEX55, SDC1, DIPK2A, PROS1, TNS4, MOSPD1, CLNK, GNAI3, GNAI1, LYPLAL1, TAFA1, RIMS3, CDH4, SEC23IP, TMEM215, ERI1, FOXN3, ZMYND8, KIF6, MRPS24, ZNF221, TFPI, ZSCAN20, MTMR1, PPFIBP1, LRRN4, CCDC170, BRAF, GRIK2, CHGB, CNR1, MRAP, RAB40AL, AFDN, ABCA5, DMTN, KLHL1, WDR31, EHBP1, INSYN2B, OR2B6, LRIG3, RNF152, KLHL6, S100Z, MPZL1, OR4E2, ALOX15, GDAP1L1, GALR1, GALNT17, FURIN, OR8I2, FANCB, DDX3Y, HIC1, ARMCX6, HTR1D, ADGRL4, NDST4, PTPRR, BTAF1, IZUMO3, TAS1R2, PITPNB, IER5, TMC3, PRKRA, WARS2, SQOR, FSIP2, INSRR, GRM3, PHKB, FHOD3, RBMXL2, E2F7, DPYSL4, CSF1, METTL22, C22orf42, COL4A4, ZNF501, TPD52, ID2, PRKD1, DLX1, SHQ1, SEPTIN6, INTU, XRN2, SMIM31, PTK2, THAP10, DPY19L2, WNT3A, SLC2A8, PELO, IRX1, MTHFD1L, FAM107B, MAS1, PDHA1, DOK5, MYO15A, CS, ACP3, MAGEB16, AKR1E2, ANK3, GSG1L, FHL1, ABCG2, SLC35B4, SCD5, CA1, CFAP144, LUZP2, SLC4A7, C1orf105, DYNC2H1, SNRNP27, ZNF804B, FEZF2, ANKEF1, COBL, SMPD2, USP34, PARK7, CDH5, ST3GAL1, DIS3L2, ARHGEF5, ZFP36L2, COMMD3-BMI1, THSD7B, CSMD1, TFEC, TGFBR3, NTRK2, VPREB1, TSR2, TRIM71, SLC34A2, IP6K1, ZWINT, EFHD2, IL33, PTPRZ1, PMFBP1, CCKBR, CHST15, BHLHE23, ATRNL1, SPIN4, NEK1, TNFRSF13B, GREB1, RPL32, ATF1, ELAVL4, VWA1, PADI6, RCBTB1, ACER2, TMEM174, PLD1, EXD1, DNAH11, ESPNL, FAT3, PLXNC1, ZSWIM6, LMO2, TCP10L, MAD1L1, POU5F2, KMT2D, TENM4, NELL1, ETNK1, DMBT1, AP4S1, DLX6, ADRB2, JAKMIP3, AGBL3, LMX1A, SLC20A2, C8orf76, SLC1A6, GFRA1, MAP10, ADAM28, NTPCR, SLC6A1, QTMAN, COL4A5, KNCN, LCN12, SNX16, SKOR2, ADAP1, FOSB, MMP12, MC3R, PARP4, TPO, MACROD2, NEK2, HECW2, NAB1, DUSP29, EDDM3A, TFDP1, VRK1, GMDS, SYNE2, SERPINB12, SCFD1, LHX1, FERMT2, PPARGC1A, ARHGEF11, SNTG1, MEPE, NCOA1, PDP1, CNTN5, ADAMTS7, SSPN, CLIP4, TENT5A, STEAP4, CA10, TACC2, SMYD2, KCNIP1, PPP4R3C, INSIG1, WDR90, NDUFS4, ELAC2, GRHPR, GALNT18, TRIB1, COL14A1, KIAA0825, DEF8, SOX17, FAM228A, TANC2, SLC39A11, TEX11, ETS1, SCN5A, MS4A5, AASS, AACS, WDR17, KCNC3, ATRN, ASPH, CAPS, TBX3, ENOPH1, RAB9B, LHX2, IQCF3, EMX2, CXorf51A, KCNV1, MDGA1, ABRA, CRIM1, MIPOL1, ARL5B, ANKRD30A, DSC3, CCDC169, CYP27C1, FAM184A, GSDME, BBX, DNAJC5B, TMEM18, ZNF333, NOTCH3, B3GNT2, FABP5, EPDR1, MINAR2, AGTPBP1, BUB1, IL15, KIF21B, SPECC1, AK3, PHF14, CFAP95, ARL4A, ASXL3, ZNF585A, STK32A, MAP3K1, ADAMTS17, HLA-DMB, AFF3, RPS29, JAK1, KLF6, TFAP2C, EPB41L4B, MECOM, HYDIN, INHBB, PLA2G4D, PLPP5, LYG2, HS3ST5, CCDC28A, GBP6, GPR68, CDH2, MYO3B, ANKS1B, MAB21L2, ZNF43, CHST1, CYRIA, EPB41L5, FABP4, GAS2, VRK2, CRHBP, CPSF6, ALX4, SOCS2, GABRB3, CHSY3, BTBD9, ALDH1A2, SNF8, CCDC91, LIPI, TPK1, LRRTM1, TSLIG3B, ADCY1, SV2C, AGBL4, NMNAT2, KCNG1, STMN4, NOL4, KHDC1, LECT2, CXCL12, DAO, DNAH8, CNKSR2, PKP2, CYP26A1, USP40, INPP5B, GBE1, TLL2, NKAIN2, PARVG, UGP2, IL17F, EGLN3, PRDM5, STK33, EMCN, SAMD4A, POU2AF2, FAM133A, FOXJ1, CXCL2, HTR2C, SULT1A1, PTP4A1, HMX1, TXNDC8, PLEKHG1, ITPR3, NCK2, PRKCE, RPLP1, LRRTM2, ADAM29, ZBTB33, FLRT2, TLR5, KLHL13, RBFOX1, GABARAPL1, CACNA2D1, RHBDF1, PREPL, CCSER2, TCEA1, ITGA11, TTC29, SFRP4, CD2BP2, DET1, PC, ZNF836, DMRTA1, RHOU, REM2, HPS1, RAG2, TTYH2, MAML1, SALL1, PLEKHA5, RAB32, NISCH, LYZL2, FMN1, TRIM29, STK32B, PDE4B, VWA3B, CSF3R, CAMSAP1, KCNK2, EFCAB12, EEFSEC, CTH, CLSTN2, CENPH, ZNF644, MN1, NOL4L, STAP2, ADAM8, SNRNP35, SPATS1, TAB3, PCDH18, PDE4D, C17orf78, EEA1, SORBS2, TLL1, ADSS2, REPS2, PTGS2, PLEKHG3, SLC25A18, TAFA2, POLE, CHRNB4, GALNT7, CELF4, SLCO4C1, DHRS7, VNN2, METRNL, PWWP3B, DKK1, KLHL32, MXRA5, MAML3, EIF2B3, PTK7, NEDD1, POTEA, TRAFD1, CLDN18, TUBA4A, CD70, RAB28, RAB6A, ITGB6, GP2, PACRGL, SGIP1, DNAJC6, VSIG8, RELL1, EIF4G3, IPCEF1, APOOL, C12orf75, CDYL2, EGFLAM, DLGAP1, ZNF823, THBS2, ZBTB38, CADM1, UGT2B10, KCNIP4, LSM8, NPSR1, RERG, MRTFB, CACNA1I, MRGPRE, CITED1, LGALS12, CEP112, PCDH17, NYAP2, FAM171A1, MAP4K4, FOXI1, CREB5, CARD18, SGCD, SLIT2, NGRN, EIF2B5, NKX3-1, ACO1, NUP214, SHOC1, CCDC7, LIG1, ZC3H14, TBC1D2, PNPT1, ENOX2, MUSK, TMPRSS15, CHST9, TMTC2, CPA3, KCNQ1, TM4SF20, ENPP2, UBFD1, MALSU1, GGTA1, MAFB, TTC5, ASCC3, EYA4, LPA, CDH11, NAF1, SCAP, PRKG2, SOD3, DTNB, PITX2, RBMS1, ROBO2, ZNF22, ZFPM2, PCDHB6, WWP2, NXT1, HNF1B, PDS5A, STXBP4, EPS15, FTCD, BET1, GALNT10, VGLL3, HSD17B2, MRPS11, PDE3B, G2E3, EIF5, RRAS, C16orf82, GPC5, LUZP4, SLC23A2, ZYG11B, TUBGCP5, TSHR, MRC2, SRSF3, PNMA8B, MUTYH, RNF130, RBBP8
Column: mmc2.xlsx-Random-Closest_TSS
Caption: Table S2. Unique Lentiviral Insertion Sites, Mapped on hg19/GRCh37

Paper: PMC5835017 (part 2 of 2)
